Paper: PMC3472186
Source: Rummagene, which extracts columns of genes from supplementary tables. Genes are given as human symbols even where the study used another organism, and not in the table's order.

Column: 1471-2407-12-145.nxml--Symbol
Caption: expression, we conducted whole genome expression profiling of ARCaP-E and ARCaP-M cells using Illumina HT-**1**  Fold changes in ARCAP-E cells (combined vorinostat/genistein vs. DMSO) of critical genes involved in apoptosis, DNA damage checkpoint, and chromatin structure and remodelingβ-catenin---RAD53ARA55TRAILCBPSIR2L1TEL1LIGHTRLivin
Genes (12): HAT1, GZMH, TNFRSF6B, BRCA1, AURKB, DFFA, BCL10, TNF, BIRC3, GZMB, MAD2L1, BARD1

Column: 1471-2407-12-145.nxml--Symbol_1
Genes (11): CREBBP, ATM, TNFRSF14, BUB1, TNFSF10, BIRC7, CHEK2, CTNNB1, SIRT1, TGFB1I1, MTA2

Column: 1471-2407-12-145.nxml--Synonym_1
Genes (6): TNFSF10, CHEK2, TNFRSF14, SIRT1, TGFB1I1, ATM
